Paper: PMC11057563
Source: Rummagene, which extracts columns of genes from supplementary tables. Genes are given as human symbols even where the study used another organism, and not in the table's order.

Column: KCCY_23_2320508.nxml-Table_1-mRNA
Genes (7): ACTB, DUSP1, DUSP4, MAP2K2, MAP2K7, MAP3K2, MAPK9

Column: KCCY_23_2320508.nxml-Table_2-mRNA; KCCY_23_2320508.nxml-Table_3-mRNA; KCCY_23_2320508.nxml-Table_5-Protein
Genes (6): DUSP1, DUSP4, MAP2K2, MAP2K7, MAP3K2, MAPK9
